Paper: PMC5342558
Source: Rummagene, which extracts columns of genes from supplementary tables. Genes are given as human symbols even where the study used another organism, and not in the table's order.

Column: oncotarget-07-70364-s002.xls-upregulated_mRNAs-Unnamed_0
Genes (201): ACADM, ACSL4, AKAP7, ALOX5AP, ANK2, ANP32E, APCDD1L, ARG2, ARHGAP6, ARHGEF26, ARMCX1, ARPC1B, ASB2, AURKA, AURKB, AXIN2, BEX1, BEX5, BLM, BOLA3, BRIP1, BRMS1L, CALU, CAP2, CCDC34, CCL2, CCL20, CCL5, CCNA2, CD302, CDH11, CDH2, CDK2, CDKN2C, CFL1, CHI3L1, CHST2, CKAP2, CKS2, CLEC11A, CLU, CMPK2, COL4A5, CPA4, CPNE8, CPVL, CSF3, CSTF2, CTAG2, CTH, CTPS1, CYB561D2, CYP24A1, CYP26B1, DAPK1, DBF4, DDIAS, DENND1A, DENND2C, DHRS2, DIAPH3, DPY19L1, DUT, E2F7, E2F8, ECT2, EEIG2, EIF5A, ENPP2, EPDR1, ERCC6L, ETV5, EXO1, FABP5, FAR2, FBN2, FBXO5, FGF2, FGFBP1, FKBP7, FN1, FOXF1, FOXM1, FOXN3, FZD1, G6PD, GAP43, GAS2L3, GJA1, GLI3, GMNN, GNB4, HJURP, HLA-DPA1, HNRNPD, HOXC6, HPRT1, HSPA4L, HTR2C, ID1, IFI27, IFI44, IFT56, IKBIP, IL11, IL24, IL6, KCNK3, KHDRBS3, KNL1, LAIR2, LEF1, LHFPL6, LIFR, LIPG, LIX1L, LMNB1, MATN3, MCC, MCM10, ME1, MKI67, MLLT11, MMP1, MSX1, NEIL3, NGFR, NID2, NMU, NNMT, OAS1, OAS2, OIP5, OR51B5, OSTM1, PAEP, PAPPA, PARP2, PBX1, PCLAF, PDSS1, PGBD5, PID1, PIGK, PKIA, PKIB, PLCB4, PLK4, POGLUT2, POLR3B, POLR3G, PPP4R4, PRC1, PSIP1, PSRC1, PTPRN2, QTGAL, RAD54B, RAP1A, RAP1GAP2, RDM1, RECQL, RFC5, RFX7, RNASE4, RPP40, RRM2, RSAD2, RTN4IP1, RUNDC3B, SDHAF3, SEMA3C, SERPINE2, SGO2, SH3BGRL, SHCBP1, SHISA2, SIPA1L2, SKA1, SKP2, SLC37A4, SMC4, SNAPC1, SPAG5, SSX1, STC1, SYNCRIP, TACC3, TAFA2, TCEAL7, TCOF1, TCP1, TLR4, TMEM45A, TNS1, VIM, VRK1, WLS, ZBTB10, ZEB1, ZNF256

Column: oncotarget-07-70364-s002.xls-downregulated_mRNAs-Unnamed_0
Genes (134): AADAC, ABLIM1, ABRAXAS1, ACSF2, ADGRF1, ADPRM, ARRDC1, ASPHD1, ATF3, ATG9B, ATP5F1C, ATP5IF1, ATRNL1, BAG1, BMAL2, BSDC1, CACNB3, CAMK2B, CAMK2N1, CARHSP1, CATSPER1, CCL22, CCNB1IP1, CCNL1, CD59, CD69, CDH1, CDH3, CDS1, CFB, CFLAR, CGN, CGNL1, CHD2, CIMAP1B, CITED2, CLK4, CLTB, COL16A1, COL27A1, COL4A3, COX19, CRABP2, DDR1, DEFB1, DHDH, DLG5, DNAJB1, DUSP28, E2F5, EEF1A1, EFNA1, EIF1, EIF4A2, ELMO3, ENOSF1, ENTPD2, EPCAM, ERBB2, EREG, EXD3, FBXL14, FBXW4, FGD4, FHL3, FILIP1L, FNBP1, GAB2, GABRE, GAD1, GADD45B, GBP2, GEMIN8, GGA2, GJB3, GMDS, GRB7, GRHL2, H2AC8, HES1, MRRF, MUC20, N4BP2L2, NALCN, NEURL2, NEURL3, NFKBIA, NOB1, NPDC1, NTF4, OFD1, OVOL1, PADI1, PAPLN, PAWR, PCBP2, PELI1, PER3, PERP, PEX6, PHACTR2, PHLDB2, PIK3IP1, PISD, PITPNM3, PKD1L2, PKP3, PLLP, PROM2, PRRG2, PTPN2, PWWP2B, RAB17, RAB3B, RAB4A, RALGDS, RALGPS1, RASAL1, RDH13, REPS2, RIPK2, RNF141, RPL13, RPL31, RPL37, RPL7A, S100A14, SARNP, SAT1, SAV1, SCNN1A, SH2D3A, SOX4, TOP6BL
